Gene lists read by software from the paper's tables and supplementary files (Rummagene). Names were converted to human gene symbols, whatever the organism studied; row order is not kept.

Genes (13): CADM1 CD82 CRYBG1 DENND2B IL24 KLF6 MMP11 RECK SDCBP ST13 ST14 ST18 ST7
Column: media-1.xlsx-Index-Index_of_Supplementary_Tables
Caption: chronological age compared to the RNAAgeCalc (r = 0.68, p = 3.34e-23) (Fig. 2A) (**Supplementary Table 1A**)

Genes (86): ABR ACVR1B ADM AGRN APC ARRB1 CADM2 CCND1 CD274 CD8A CDKN1A CHMP1A CLU COL4A2 CREBBP CSF1 CYB5R3 CYP39A1 DHX16 DNAJC15 DYNC1H1 ELOVL2 ENO2 ETF1 FGF17 FKBP5 GALE GATA3 GCK GFPT2 GOSR1 GSTM3 HBEGF HFE HIRA HLA-C HSF4 HSPA1A HSPA1L IGF1R IL4I1 IRS2 JAM3 LEAP2 LY6E MTHFD2 MX1 MYBL2 NAV2 NUP62 PARN PAX3 PDGFB PIPOX PLAT POLR1A POLR2A POU2F1 PPRC1 PRDM2 PRDX6 PTH1R PTP4A3 RAB4A RAP1GAP RNPC3 RPS2 RPS6KA2 RRP9 RYR1 SBNO2 SEC14L1 SHOX2 SKAP2 SMURF1 SSBP4 SWAP70 SYMPK TATDN1 TATDN3 THBD TRAK2 VAMP5 VIM VPS37B ZNF518B
Column: media-1.xlsx-ST10-Unnamed_1; media-1.xlsx-ST10-Unnamed_10
Caption: chronological age compared to the RNAAgeCalc (r = 0.68, p = 3.34e-23) (Fig. 2A) (**Supplementary Table 1A**)

Genes (192): AAGAB ACLY ACSL3 ACTR2 ADD2 AFG3L2 AHCY ALDOA AP2M1 API5 APLP1 ARCN1 ARFGEF2 ARFIP2 ARPC5L ATP1A1 ATP1A3 ATP1B1 ATP2A2 ATP2B1 ATP6V0A1 ATP6V0D1 ATP6V1E1 ATP9A ATXN7L3B BRAF C5orf22 CAB39 CCT6A CDC42SE2 CFL1 CLSTN3 CLTC CNTN1 COA7 COPS3 COPS4 COX7A2L CUL1 CUL2 DHPS DLD DMD DNM1L DRG1 DYNC1H1 DYNLT3 EIF2A EIF4A2 EIF4E3 EMC1 EMC3 FUCA1 G3BP2 GAD1 GDA GDI1 GET3 GFPT1 GLS GMPS GNAS GNPDA1 GOT2 GPD1L GPI GRSF1 GTF2B HCCS HDAC2 HENMT1 HK1 HPRT1 HS6ST2 HSP90AB1 HSPA13 HSPA8 HYCC2 IDH3A IDH3B IDH3G INPP5F KIFAP3 KLHDC3 KLHL11 KPNA4 LRPPRC LRRC47 MAD2L1BP MAGEE1 MAGI2 MAL2 MAPK8 MAPK9 MCTS1 MOCS3 NAP1L2 NAPA NAPB NARS1 NCKAP1 NCOA7 NDUFAB1 NDUFS2 NDUFV1 NKIRAS1 NME1 NOMO1 NSF NUDT21 NUP50 OAT OPA1 PAFAH1B1 PAIP2 PAK3 PANX1 PDCD6 PDK3 PDP1 PDS5B PEG3 PFN2 PGRMC1 PIP4K2C PITPNB PLEKHB2 PMM1 PPA1 PPIA PRAF2 PRKAR2B PRKCE PRPS1 PSMA4 PSMA5 PSMC4 PSMD12 PTS PWP1 RAB3GAP1 RALGAPB RAN RAP1GDS1 REEP1 RNMT RRAGA RTN3 SACM1L SCAMP1 SCG5 SCN2A SERINC1 SKAP2 SKP1 SLC25A11 SLC25A12 SLC38A1 SMS SPINT2 STEAP2 SUCLA2 SYT13 TBCC TCP1 TIMM17A TM2D2 TOR1A TPI1 TSPYL5 TUBA4A TUBB TXN UBE2N UCHL5 UGCG UQCRC1 USP14 USP9X VDAC1 VDAC2 VDAC3 VKORC1L1 VPS35 VTA1 WDR82 XRCC5 XRCC6 YPEL5 YWHAB YWHAG YWHAZ
Column: media-1.xlsx-ST14-Supplementary_Table_14_Annotation_of_the_consensus_network_of_the_genes_that_overlap_in_both_clocks_using_metascape; media-1.xlsx-ST14-Unnamed_6
Caption: chronological age compared to the RNAAgeCalc (r = 0.68, p = 3.34e-23) (Fig. 2A) (**Supplementary Table 1A**)

Genes (70): ACOX1 AIFM1 ALDH1A1 APEX1 APOD ASF1A B2M BHLHE40 C2 CCL5 CDKN1B CDKN2A CP CSNK1E CTNNB1 CXCL9 DBP DDB1 DDB2 DDIT3 DLD DUSP1 EPOR FABP3 FAS FEN1 FH FMO3 GHITM GRWD1 GSK3B GSR HDAC2 HLA-B HLA-C IGF2 IKBKB JUN LMNB1 MAPK1 MDH1 MDH2 MGP MTOR MXD1 MYO9B NDUFS1 NLRC5 OGDH P3H1 PML PPP1CA PSEN1 PSMB5 PSMD14 RICTOR RPA1 RPL34 RPS6 SDAD1 SRSF1 TGFB1 TYK2 UQCRFS1 XRCC3 XRCC5 XRCC6 YWHAG ZMAT3 ZW10
Column: media-1.xlsx-ST16-Supplementary_Table_16_List_of_the_consensus_network_genes_found_in_the_Human_Aging_Genomic_Resources
Caption: chronological age compared to the RNAAgeCalc (r = 0.68, p = 3.34e-23) (Fig. 2A) (**Supplementary Table 1A**)

Paper: PMC10168432
